Gene lists read by software from the paper's tables and supplementary files (Rummagene). Names were converted to human gene symbols, whatever the organism studied; row order is not kept.

Genes (1529): AARS1 AARS2 AATF ABCB7 ABCC1 ABCC4 ABCE1 ABHD18 ACACA ACBD3 ACTL6A ACTR10 ACTR5 ACTR8 ADAT2 ADO ADPRH ADPRM ADSL ADSS2 AFG2A AFG3L2 AGPS AIFM1 AKT2 ALAD ALG13 ALG14 ALKBH8 ALYREF ANAPC13 ANAPC4 ANAPC5 ANKRD17 API5 APOOL AQR ARCN1 ARGLU1 ARHGAP11A ARID2 ARIH1 ARL1 ARL2 ARRB2 ASCC3 ATAD3A ATAD5 ATF4 ATF5 ATF6 ATP1A1 ATP1B3 ATP5F1A ATP5F1B ATP5F1E ATP5MF ATP5MF-PTCD1 ATP5MJ ATP5MK ATP5PB ATP5PD ATP6AP1 ATP6AP2 ATP6V1A ATP6V1B2 ATP6V1C1 ATP6V1F ATP6V1G1 ATPAF2 ATR ATRIP ATXN10 AURKA AURKB B3GALT4 B4GALNT1 BABAM2 BAK1 BARD1 BCAS2 BCCIP BCL2L1 BCLAF1 BDP1 BIRC5 BMS1 BNIP1 BOD1L1 BOLA3 BORA BORCS6 BPGM BRCA1 BRCA2 BRIP1 BTAF1 BTF3 BUB1 BUB1B BUB3 BUD13 C12orf60 C17orf100 C18orf32 C1QBP C2orf15 C6orf136 CABIN1 CACTIN CAD CAMLG CANX CAPZB CARF CARS1 CARS2 CASP8AP2 CBFA2T3 CBLL1 CCAR1 CCDC157 CCDC174 CCDC22 CCDC32 CCDC51 CCDC6 CCNB1 CCNC CCND3 CCNJ CCNK CCNT1 CCT2 CCT3 CCT4 CCT6A CCT8 CDC16 CDC20 CDC23 CDC26 CDC27 CDC40 CDC5L CDC7 CDC73 CDCA3 CDCA8 CDIN1 CDK1 CDK12 CDK6 CDKN1C CDKN2AIP CENATAC CENPA CENPC CENPE CENPF CENPI CENPK CENPM CENPP CENPT CENPW CEP120 CEP135 CEP152 CEP192 CEP295 CEP350 CEP63 CHAF1A CHAF1B CHCHD1 CHCHD4 CHCHD5 CHD4 CHEK1 CHERP CHIC2 CHMP2A CHMP3 CHMP6 CINP CIT CKAP5 CLNS1A CLPB CLPP CLSPN CLTA CLTC CMAS CMTR2 CNBP CNEP1R1 CNOT1 COA3 COG3 COG6 COG7 COMMD10 COPA COPB1 COPB2 COPE COPS2 COPS4 COPS5 COPS6 COPS7B COPS9 COPZ1 COQ2 COX11 COX16 COX17 COX18 COX5A COX6C COX7C CPAP CPLANE2 CPSF1 CPSF2 CPSF3 CPSF4 CPSF6 CREB1 CREBBP CRIPT CRLS1 CS CSDE1 CSE1L CSNK2A1 CSTF1 CSTF2 CSTF3 CTC1 CTCF CTDP1 CTDSPL2 CTNNBL1 CUL2 CUL3 CWC15 CWC22 CWF19L2 CXXC1 CYB5B CYC1 CYCS CYP51A1 DAP3 DARS1 DAZAP1 DBR1 DCAF7 DCP2 DCTD DCTN1 DCTN2 DCTN3 DCTN4 DCTN5 DDI2 DDOST DDRGK1 DDX11 DDX18 DDX23 DDX24 DDX27 DDX46 DDX51 DDX52 DDX54 DDX56 DDX6 DELE1 DENND1A DENR DERL2 DET1 DHCR24 DHDDS DHODH DHX15 DHX16 DHX29 DHX37 DHX8 DHX9 DIAPH1 DICER1 DKC1 DLD DLGAP5 DLST DMAC1 DMAC2 DMAP1 DMTF1 DNA2 DNAJA3 DNAJC17 DNAJC19 DNAJC24 DNASE1L1 DNM1L DNM2 DNTTIP2 DONSON DPH1 DPH2 DPH6 DPY30 DR1 DSN1 DSTYK DTL DUSP12 DUT DYNC1H1 DYNC1I2 DYNLRB1 E4F1 EBNA1BP2 ECT2 EEF1G EEF2 EFR3A EFTUD2 EIF1AX EIF2AK1 EIF2AK3 EIF2B2 EIF2B3 EIF2B4 EIF2B5 EIF3A EIF3B EIF3C EIF3D EIF3E EIF3F EIF3G EIF3H EIF3I EIF3J EIF3K EIF3M EIF4A1 EIF4E EIF4G1 EIF4G2 EIF5A EIF5B EIF6 EIPR1 ELOF1 ELOVL5 ELOVL6 ELP4 EMC2 EMG1 EMSY ENO1 EPC1 EPC2 EPG5 EPN1 ERAL1 ERH ESF1 ESPL1 ESRRA ETF1 ETNK1 ETS2 EXOC2 EXOC4 EXOC7 EXOSC10 EXOSC2 EXOSC3 EXOSC4 EXOSC5 EXOSC6 EXOSC9 FAF1 FAM32A FAM50A FANCB FANCG FARSA FARSB FASN FASTKD2 FASTKD4 FAU FBL FBXO28 FBXO42 FBXO5 FBXO8 FCF1 FDFT1 FDPS FDX1 FDX2 FH FIP1L1 FIS1 FKBP15 FLAD1 FLII FOLR3 FOXK1 FSAF1 FTSJ3 FUT4 G3BP1 GAB2 GADD45A GALK1 GALT GAR1 GART GATA1 GATB GBF1 GCLC GCLM GCN1 GEMIN2 GEMIN4 GEMIN5 GEMIN8 GET3 GFER GFI1B GFPT1 GHITM GIGYF2 GINS1 GINS3 GINS4 GLE1 GLOD5 GLS GNE GNL2 GNL3 GNL3L GNPAT GNPNAT1 GOLT1B GON4L GOT1 GPI GPN1 GPN2 GPN3 GRAMD1A GRPEL1 GRSF1 GSS GTF2A1 GTF2A2 GTF2B GTF2E1 GTF2F2 GTF2H1 GTF2H3 GTF2H4 GTF2H5 GTF3C3 GTPBP10 GTPBP4 H1-4 H2AC20 H3C14 H3C15 HACD2 HADHB HARS2 HAUS1 HAUS3 HAUS4 HAUS5 HAUS7 HAUS8 HBS1L HCCS HEATR1 HIKESHI HIRIP3 HJURP HK2 HMG20B HMGCR HMGCS1 HNRNPC HNRNPU HPS5 HSCB HSD17B10 HSD17B12 HSP90AB1 HSPA5 HSPA8 HSPA9 HSPE1-MOB4 HUS1 HUWE1 HYLS1 HYPK IARS1 IARS2 IDH1 IDH3A IER3IP1 IFITM1 IFITM2 IFT74 IGBP1 IGF2BP1 IK IKZF3 IL11RA ILF3 IMMT IMP3 IMPDH2 INCENP ING5 INO80 INPPL1 INSIG1 INTS12 INTS15 INTS3 INTS4 INTS5 INTS8 INTS9 IP6K2 IPO13 IPO7 IQUB ISCA1 ISCA2 ISY1-RAB43 ITFG2 IVNS1ABP IWS1 KANSL2 KARS1 KAT2A KAT7 KCMF1 KCNK5 KCNQ5 KCTD10 KCTD16 KDELR1 KDM1A KDM3B KEAP1 KHSRP KIAA1191 KICS2 KIDINS220 KIF11 KIF14 KIF18A KIF20A KIF23 KIF2C KIF4A KLF1 KMT2B KPNB1 KRR1 LAMTOR1 LAMTOR2 LAMTOR4 LAMTOR5 LARP7 LARS1 LARS2 LAS1L LDB1 LEO1 LETM1 LIAS LIN7C LIPT1 LONP1 LOXL2 LRIF1 LSM10 LSM11 LSM12 LSM2 LSM5 LSM6 LTN1 LTO1 LTV1 LUC7L3 LYSET MAD2L1BP MAGEA3 MAGOH MANF MAP2K3 MAP3K4 MAP4K5 MAPK14 MAPKAP1 MARS2 MASTL MAT2A MAU2 MAX MBD3 MBIP MBTPS2 MCAT MCL1 MCM10 MCM2 MCM3 MCM3AP MCM4 MCM6 MCPH1 MCTS1 MCUR1 MDH1B MEAF6 MED1 MED10 MED11 MED12 MED14 MED16 MED17 MED18 MED19 MED21 MED22 MED23 MED24 MED27 MED28 MED30 MED31 MED7 MED8 MED9 METAP2 METTL16 METTL17 METTL3 MFAP1 MICOS10 MICOS10-NBL1 MIMS1 MIPEP MIS12 MIS18A MIS18BP1 MIX23 MLLT1 MMD MMP24 MMS22L MNAT1 MPHOSPH6 MRGBP MRPL10 MRPL11 MRPL13 MRPL14 MRPL15 MRPL16 MRPL17 MRPL18 MRPL19 MRPL22 MRPL24 MRPL27 MRPL3 MRPL30 MRPL32 MRPL33 MRPL34 MRPL35 MRPL36 MRPL37 MRPL39 MRPL42 MRPL43 MRPL44 MRPL45 MRPL46 MRPL50 MRPL52 MRPL54 MRPL55 MRPL57 MRPL58 MRPL9 MRPS10 MRPS11 MRPS12 MRPS14 MRPS15 MRPS16 MRPS17 MRPS18A MRPS18B MRPS18C MRPS2 MRPS21 MRPS22 MRPS23 MRPS24 MRPS25 MRPS27 MRPS28 MRPS30 MRPS33 MRPS35 MRPS5 MRPS6 MRPS9 MSI2 MSMO1 MSTO1 MTA2 MTBP MTCH2 MTERF3 MTF2 MTFMT MTG1 MTHFD1 MTHFD2 MTIF2 MTMR9 MTOR MTPAP MTRES1 MTREX MTRF1L MTX1 MTX2 MVD MYB MYBBP1A MYBL2 MYSM1 MZT1 NAA25 NAA38 NAA50 NACA NAE1 NAMPT NANS NAT10 NBAS NCAPD2 NCAPG NCBP1 NCBP2 NCOA6 NDRG3 NDUFA1 NDUFA10 NDUFA2 NDUFA8 NDUFA9 NDUFAB1 NDUFAF1 NDUFAF5 NDUFB1 NDUFB10 NDUFB11 NDUFB2 NDUFB4 NDUFB7 NDUFB8 NDUFC1 NDUFC2-KCTD14 NDUFS1 NDUFS4 NDUFS5 NDUFS8 NDUFV1 NDUFV2 NEDD1 NEDD8 NEDD8-MDP1 NELFE NF1 NFE2L1 NFU1 NFYC NGDN NGLY1 NHLRC2 NIFK NIP7 NKAP NLE1 NMD3 NMNAT1 NOC2L NOC3L NOL10 NOL11 NOL6 NOL8 NOL9 NOLC1 NONO NOP10 NOP2 NOP58 NOPCHAP1 NPAT NPC2 NRBP1 NRDE2 NRF1 NSDHL NSMCE1 NSMCE3 NSMCE4A NSRP1 NUBP1 NUDC NUDT21 NUF2 NUP160 NUP205 NUP35 NUP43 NUP54 NUP58 NUP62 NUP85 NUP93 NUTF2 NVL OAZ3 OCIAD1 OGDH OGFOD1 OGT OMA1 OPA1 ORC1 ORC4 ORC5 OS9 OSGIN2 OXA1L PA2G4 PABIR1 PABPN1 PAF1 PAFAH1B1 PALB2 PAN2 PAN3 PAPOLA PARL PARS2 PAXBP1 PBX2 PDCD11 PDCD7 PDE12 PDHA1 PDHB PDRG1 PDS5B PDSS2 PDZD11 PES1 PET117 PEX19 PEX5 PEX7 PFAS PFDN2 PFKP PGAM1 PGD PGK1 PHB1 PHB2 PHF20 PHF20L1 PHF21A PHF5A PHGDH PHLPP1 PI4K2B PIGF PIGO PITRM1 PKM PLAA PLAGL2 PLEKHH3 PLK4 PLRG1 PMF1 PMF1-BGLAP PMPCB PMVK PNISR PNN PNP PNPT1 POLA1 POLA2 POLD1 POLD2 POLD3 POLDIP2 POLE POLE2 POLE4 POLG POLG2 POLN POLR1D POLR1E POLR1F POLR1G POLR1H POLR2A POLR2B POLR2D POLR2G POLR2H POLR2I POLR2K POLR3A POLR3B POLRMT POP5 PPA2 PPARGC1B PPAT PPCS PPIE PPIH PPIL1 PPOX PPP1R15B PPP1R35 PPP2R1A PPP2R2A PPRC1 PPWD1 PQBP1 PRDX3 PRELID3B PRIM1 PRIM2 PRMT1 PRMT5 PRORP PRPF18 PRPF19 PRPF3 PRPF39 PRPF4 PRPF6 PRPF8 PRPS1 PRRC2A PRRC2C PRSS12 PSMA1 PSMA2 PSMA3 PSMA4 PSMA5 PSMA6 PSMA7 PSMB5 PSMB6 PSMB7 PSMC1 PSMC2 PSMC4 PSMC6 PSMD1 PSMD12 PSMD4 PSMD6 PSMD7 PSME3 PSPH PTBP1 PTCD1 PTCD3 PTMA PTPN1 PTPN7 PTTG1 PUM1 PWP1 PWP2 PWWP2A PYROXD1 RAB14 RAB35 RAB5C RABGGTB RACGAP1 RAD17 RAD21 RAD51 RAD9A RAD9B RAE1 RALGAPA1 RAMAC RAN RANBP3 RARS1 RARS2 RBBP5 RBBP6 RBBP8 RBFA RBM10 RBM17 RBM22 RBM25 RBM28 RBM4 RBM42 RBM48 RBM6 RBMX RBMX2 RCL1 REXO2 RFC1 RFC3 RFC4 RFC5 RFK RGP1 RHOBTB1 RIC1 RIF1 RINT1 RIOK2 RMI1 RMND1 RMP64 RNASEK RNF113A RNF20 RNF214 RNGTT RNMT ROMO1 RPA1 RPA2 RPA3 RPAP1 RPAP2 RPF1 RPF2 RPL10 RPL10A RPL11 RPL12 RPL13 RPL14 RPL15 RPL17 RPL19 RPL21 RPL23 RPL24 RPL26 RPL27 RPL27A RPL28 RPL29 RPL3 RPL30 RPL31 RPL32 RPL34 RPL35 RPL35A RPL36 RPL36A RPL36A-HNRNPH2 RPL37 RPL38 RPL39 RPL4 RPL5 RPL6 RPL7A RPL8 RPL9 RPLP1 RPLP2 RPP30 RPP38 RPP40 RPRD1A RPRD1B RPRD2 RPS10-NUDT3 RPS13 RPS14 RPS15A RPS18 RPS19BP1 RPS20 RPS23 RPS24 RPS27 RPS27A RPS28 RPS29 RPS4X RPS5 RPS6 RPSA RPTOR RRAGA RRM1 RRM2 RRN3 RRP12 RRP9 RRS1 RSL1D1 RTCB RTF1 RTRAF RUVBL1 SACM1L SAE1 SAMHD1 SAMM50 SAP18 SCAF4 SCFD1 SCO1 SCYL1 SDAD1 SDE2 SDHC SEC13 SEC22B SEC23B SEC23IP SEC61A1 SEC61B SEH1L SEL1L SENP1 SEPHS2 SETD5 SF3A1 SF3B1 SF3B2 SF3B3 SF3B5 SF3B6 SFPQ SFXN1 SGO1 SHOC2 SKA1 SKA2 SKA3 SKIC2 SKIC8 SLC12A9 SLC16A10 SLC18B1 SLC1A5 SLC25A10 SLC25A36 SLC25A37 SLC25A46 SLC25A51 SLC29A3 SLC30A9 SLC35A1 SLC35A2 SLC35B1 SLC35F2 SLC38A2 SLC38A5 SLC39A9 SLC43A3 SLC4A11 SLC4A7 SLC66A1 SLC6A6 SLC71A1 SLC7A1 SLC7A6OS SMC1A SMC2 SMC3 SMC5 SMC6 SMG5 SMG7 SMN1 SMN2 SMNDC1 SMU1 SNAI1 SNAPC1 SNIP1 SNRNP200 SNRNP48 SNRNP70 SNRPB SNRPB2 SNRPC SNRPD1 SNRPD3 SNRPE SNRPF SNRPG SNUPN SNW1 SNX13 SNX27 SOD1 SOD2 SOS1 SP1 SPAG5 SPAG7 SPC24 SPC25 SPDL1 SPI1 SPOUT1 SPTLC2 SPTSSA SQLE SRBD1 SREBF2 SRFBP1 SRM SRP19 SRRT SRSF1 SRSF10 SRSF7 SSB SSBP1 SSRP1 SSU72 ST3GAL2 ST3GAL5 STAG2 STAT5A STAT5B STEAP3 STIL STIP1 STN1 STRIP1 STXBP4 SUCLG1 SUCLG2 SUCO SUGT1 SUPT5H SUPT6H SUPV3L1 SURF4 SYVN1 TACC3 TADA1 TAF1 TAF1A TAF2 TAF4 TAF6L TAF7 TAF8 TAL1 TAMM41 TANGO6 TARS2 TASOR TASP1 TBC1D31 TBCA TBCB TBCD TBCE TBPL1 TCERG1 TCOF1 TCP1 TEDC1 TELO2 TERF2 TEX10 TFAM TFAP4 TFB1M TFRC TGIF2 THAP11 THG1L THOC5 THOC6 THOC7 THRAP3 TIA1 TICRR TIGD1 TIMCC TIMELESS TIMM17A TIMM22 TIMM23 TIMM23B TIMM50 TIMM8A TIMM8B TIMM9 TIMMDC1 TIPIN TKT TM9SF2 TMA16 TMA7 TMED10 TMEM126A TMEM126B TMEM147 TMEM161B TMEM167A TMEM209 TMEM242 TMX1 TMX2 TNPO1 TOMM22 TOMM5 TONSL TOP2A TOP3A TOPBP1 TOX4 TPK1 TPX2 TRA2B TRAP1 TRAPPC11 TRAPPC13 TRAPPC5 TRAPPC8 TRERF1 TREX2 TRIM28 TRIP12 TRIQK TRMT10C TRMT5 TRNAU1AP TRPM7 TRRAP TSC22D1 TSC22D2 TSEN2 TSFM TSLIG3B TSR2 TTC1 TTC27 TTC4 TTI1 TTI2 TTK TUBA1B TUBB TUBE1 TUBG1 TUBGCP3 TUBGCP4 TUBGCP5 TUFM TUT7 TXN TYMS U2AF1 UBA1 UBA2 UBA3 UBAP1 UBAP2L UBE2E1 UBE2I UBE2M UBE2S UBE2T UBE3D UBE4A UBR4 UBXN4 UFL1 UFM1 UMPS UNC50 UPF1 UPF2 UPF3B UQCC1 UQCR11 UQCRB USE1 USP37 USP39 UTP15 UTP20 UTP25 UTP3 UTP4 UTP6 UXS1 VARS1 VARS2 VBP1 VCP VDAC1 VMA21 VMP1 VPS13B VPS13D VPS16 VPS29 VPS35 VPS35L VPS4A VPS53 VPS54 VPS72 WAPL WARS2 WBP11 WDHD1 WDR11 WDR20 WDR26 WDR3 WDR33 WDR36 WDR43 WDR44 WDR48 WDR5 WDR7 WDR70 WDR75 WDR77 WDR91 WNK1 XPNPEP3 XPO1 XPR1 XRCC5 XRCC6 XRN2 YIPF5 YLPM1 YPEL5 YTHDC1 ZBTB10 ZBTB14 ZC3H11A ZC3H13 ZC3H18 ZC3H8 ZCCHC9 ZCRB1 ZIC2 ZMAT2 ZMAT5 ZMYM3 ZNF281 ZNF445 ZNF451 ZNF511 ZNF518A ZNF574 ZNF622 ZNF699 ZNF830 ZNHIT6 ZRSR2 ZW10 ZWINT
Column: elife-19760-supp1.xlsx-CRISPRi-gene_symbol
Caption: on Addgene and in silico to facilitate design of focused libraries or targeted experiments (**Supplementary file 3**)  CRISPRi and CRISPRa activity score datasets.DOI: http://dx.doi.org/10.7554/eLife.19760.013

Genes (234): AHR ANP32B ARFIP1 ARHGEF2 ARID1A ARRDC3 ASF1A ATL1 B3GALT4 B3GNT5 B4GALNT1 BAK1 BCL2L11 BCORL1 BCR BIK BPGM CBARP CBFA2T3 CBL CCND3 CCNF CDKN1A CDKN1B CDKN1C CEBPA CEBPB CEBPE CELF2 CITED1 CKAP2 CKS1B CLASP1 CLDN6 CNN1 CNNM4 COL1A1 COL2A1 CPD CRTC3 CSRNP1 DLGAP5 DLX2 DUSP9 EEF1A1 EGR1 EP300 ETS2 FAM3C FBXO9 FEV FOSB FOXA1 FOXA3 FOXF1 FOXL2 FOXL2NB FOXO4 GAB2 GADD45A GAL3ST1 GALNT2 GATA1 GATA2 GCH1 GLB1L2 GLG1 GNAI2 GTSE1 HDGFL2 HES7 HEXIM1 HIF1A HK2 HMGN2 HNF4A HOXA13 HOXB9 HOXC13 IER5L IGDCC3 IGF2BP1 IGF2BP3 IKZF3 INCENP INTS15 IRF1 IRX5 ISL2 ITM2B JMJD1C JUN KDELR1 KDELR2 KIF11 KIF18A KIF18B KIF2C KIF4A KLF1 KLF16 KMT2A LHX1 LYL1 MAML2 MAML3 MAP2K3 MAP2K6 MAP4 MAP4K3 MAP4K5 MAP7D1 MAPK1 MARCKSL1 MAT2A MCOLN3 MED14 MEIS1 MEIS2 MEX3B MIDEAS MIDN MXD4 MXI1 MYC NABP2 NCOA3 NDFIP1 NEUROG2 NIT1 NUCLEOLIN OSR2 PAX2 PDS5A PEG10 PGC PHF3 PIK3CB PITPNB PITX1 PLEKHO2 PLK1 PLK4 POU3F2 PPP1R3B PPP2R5A PPP2R5D PRDM1 PRTG PSRC1 PTMA PTPN1 PTPN12 PTPN13 PTPN9 RC3H1 RGL2 RHOXF2 RHOXF2B RNF213 RNF8 RPRD1A RPS8 RREB1 RRM1 RUNX1T1 S1PR2 SAMD1 SERPINH1 SERTAD1 SERTAD2 SET SETD5 SGK1 SGO2 SH3BP5 SIRT1 SIX4 SLC25A40 SLC30A10 SLC38A2 SLC4A1 SLC4A2 SLC6A14 SLC6A9 SLC7A1 SLC7A2 SLC7A3 SNAI1 SOS1 SPI1 SPRED1 SSBP3 ST3GAL5 ST3GAL6 STIL STING1 TACC3 TBX2 TBX3 TEX19 TEX30 TFAP2A TFAP2C TGFBR2 TIGD4 TMEM263 TMSB4X TOB1 TP73 TPST2 TSC22D1 TSC22D4 TUBA1B TUBA1C TUBB2A TUBB4B UBASH3A UBASH3B UBTF VPS54 WDR5 WNK3 WNK4 ZBTB1 ZBTB10 ZBTB2 ZBTB25 ZBTB44 ZC3H18 ZC3HAV1 ZEB2 ZIC2 ZNF318
Column: elife-19760-supp1.xlsx-CRISPRa-gene_symbol

Paper: PMC5094855
